Paper: PMC8522459
Source: Rummagene, which extracts columns of genes from supplementary tables. Genes are given as human symbols even where the study used another organism, and not in the table's order.

Column: jnnp-2021-326337.nxml--Injury_level
Caption: same time period (three females, age: 45.3±19.2 years) participated in this 1.5-year longitudinal study (**table 1**)  Demographic, clinical, injury and lesion information of the patients with spinal cord injury2 moC5T12L1C4T8T9C7C2T10T6
Genes (7): C2, C4A, C5, C7, CD1A, CD6, CYRIB
